Paper: PMC7597828
Source: Rummagene, which extracts columns of genes from supplementary tables. Genes are given as human symbols even where the study used another organism, and not in the table's order.

Column: main.nxml--Gene
Caption: designed based on chickens’ coding region sequence from Ensembl database, which are shown in **Table 2**  Genes and primers for qRT-PCRPRKAG2PRDX4BCO1PPP1R3ARPL32HSP70
Genes (6): PRDX4 HSPA1A BCO1 PPP1R3A RPL32 PRKAG2
